Paper: PMC8192503
Source: Rummagene, which extracts columns of genes from supplementary tables. Genes are given as human symbols even where the study used another organism, and not in the table's order.

Column: 42003_2021_2238_MOESM4_ESM.xlsx-Supplementary_Data_3a-Human_Gene
Caption: Two male and two female adult pigs (Bama mini pig, **1**)  Supplementary Data
Genes (265): GALNT18, GRIK1, CERS6, RPP14, ALG13, ZBTB40, MBTD1, EDIL3, SRRM4, NIN, MTCL2, FMNL2, SGK1, KAZN, SLC23A2, PITPNC1, GRIA3, VPS36, PECR, CCNYL1, EPB41L1, IGFBP7, PTPRG, NPAS3, RRAGC, FASTK, DLG2, USP34, LSAMP, FRMD4A, CEP295, GPM6A, PRRC2C, SKIL, YIPF4, RBSN, TMEM63B, TENM4, COQ4, ZSWIM6, RAP2C, GABRA3, NT5C2, SDHAF4, TIMM10B, CDC42BPA, NBEAL1, GULP1, MAST4, HYCC2, ZNF430, PDZD8, ADARB1, CELF4, COPS2, FOXP1, TNR, KLHDC1, PLCB1, RAPH1, CSAD, FAT3, ITGA10, HOMER1, CADM2, NCOA7, NKAIN2, ROCK2, ANKH, EIF4E3, ANK2, DCDC2B, ANK3, NRXN3, NLK, NFIA, HELZ, SLC35F4, NRG2, GPR135, GPM6B, DLGAP1, GAPVD1, NRF1, ADGRB3, LEMD2, DTNA, WSCD2, MARCKSL1, POLB, RALYL, RORA, MFN1, MPDZ, CNKSR2, MACF1, LDB2, CACNA1D, GALNTL6, RUFY2, ANKS1B, YAF2, BRD4, MAPK4, WDR7, FRYL, BCL2L2-PABPN1, GARRE1, LRRFIP2, BBIP1, CACNA1A, XKR6, WDR33, FLNB, METTL6, FLNA, BMPR2, SMYD3, PPM1E, MDGA2, FXR1, CLMN, CEP126, PLD3, UBE3A, PDCD7, C19orf47, STX8, DOCK5, CABYR, ATM, SLC3A1, SON, FBXO11, CFAP68, HM13, SPOCK1, FRRS1L, CHD6, DDX6, TANK, NUCKS1, FAF1, CTIF, GRK3, ADD1, AMMECR1, PLTP, EIF2AK2, LCOR, NRG3, KSR2, ZNF551, RLF, SLC8A2, GRIA4, TAF1, MRPS22, FIP1L1, ZNF282, PCDH9, CSMD1, CAMK2A, PPP3CB, PIAS2, SIK3, BICDL1, WDSUB1, BCR, ANXA9, KRIT1, CLSTN1, SNRNP40, IL1RAPL1, GRM7, BLCAP, ADCY9, TTC7B, KCNMA1, ATXN2, MCU, SPEN, ACAP2, EIF4G3, AKAP6, NCAM1, BICRAL, PTPA, CDH22, CORO2B, SOBP, HDAC9, DSCAML1, ADCY6, NCAM2, DMD, SLF2, OPCML, MBNL1, NAA38, SRC, TRIM37, DCC, MCCC1, PSMB2, AGO4, RCN2, PDIK1L, GK5, MED13L, ANTXR1, SORBS1, DPP10, TSTD3P, UNC80, ARHGEF12, RICTOR, RNF24, YTHDC2, SRGAP2, C11orf58, GRIA2, IQCJ-SCHIP1, CADPS, MAPKAP1, FRMD5, BAZ2B, RGS7, TAFA1, ATP6V0D1, DENND1A, PDE4D, PPARGC1B, MAPK1IP1L, RC3H1, HTR2C, FOXO3, RBFOX1, NRCAM, RAP1B, AUTS2, CNNM2, TENM1, GRIK2, OSBP2, CNNM1, TBC1D12, ALS2, ZNF587B, KCNQ5, CPSF6, CELF1, PCF11, DYNC1I1, ARID4B, SLC44A1, IP6K1, GLS, NECTIN1, GPATCH8, WBP1L, PSPC1, ZNF706, GRM4, PTGES3

Column: 42003_2021_2238_MOESM4_ESM.xlsx-Supplementary_Data_3b-Human_Gene
Caption: Two male and two female adult pigs (Bama mini pig, **1**)  Supplementary Data
Genes (63): CADPS, NECTIN1, GRM4, GRIA4, GPM6B, MRPS22, NAA38, GRIA2, PDCD7, ADCY6, SRGAP2, TMEM63B, RPP14, TSTD3P, METTL6, EIF4E3, COQ4, ADARB1, CCNYL1, GK5, HTR2C, RBSN, COPS2, MFN1, PECR, BCL2L2-PABPN1, SRC, PCF11, BLCAP, NLK, GRIA3, CPSF6, ITGA10, SON, NRF1, ZNF587B, ADGRB3, PDIK1L, MCCC1, YIPF4, FLNB, GRIK2, FASTK, SDHAF4, NRCAM, KCNMA1, CACNA1D, EIF2AK2, GLS, IGFBP7, TIMM10B, CLMN, BICRAL, CABYR, TAF1, CDH22, UNC80, MARCKSL1, GABRA3, ADD1, CTIF, C19orf47, GRIK1

Column: 42003_2021_2238_MOESM4_ESM.xlsx-Supplementary_Data_3c-Human_Gene
Caption: Two male and two female adult pigs (Bama mini pig, **1**)  Supplementary Data
Genes (84): FASTK, GLS, FRRS1L, CDH22, GRIA4, ZNF791, SRGAP2, CSAD, NECTIN1, ITGA10, PCF11, METTL6, PLD3, PPARGC1B, HM13, NLK, TIMM10B, GK5, SLC8A2, EIF2AK2, GABRA3, MARCKSL1, ZNF706, RPP14, ADARB1, ANXA9, CTIF, FLNB, GRIK1, RBSN, SMIM19, IGFBP7, SDHAF4, MFN1, CPSF6, TTC7B, SRC, GRM4, PPP3CB, MRPS22, PTGES3, LEMD2, EIF4E3, ADGRB3, UNC80, KCNMA1, EIF4G3, SON, CADPS, PIBF1, CACNA1D, GRIA2, ADCY6, BICRAL, GRIK2, MCCC1, GRIA3, DTWD2, PECR, PDCD7, PDIK1L, SNX1, ADD1, NT5C2, CLMN, MAPK1IP1L, BLCAP, NRF1, C19orf47, TAF1, BCL2L2-PABPN1, FLNA, SCAPER, HTR2C, COPS2, BACE1, CCNYL1, DTNA, YIPF4, CABYR, GPM6B, TMEM63B, COQ4, CNNM1

Column: 42003_2021_2238_MOESM4_ESM.xlsx-Supplementary_Data_3d-Human_Gene
Caption: Two male and two female adult pigs (Bama mini pig, **1**)  Supplementary Data
Genes (79): NLK, CDH22, SRGAP2, CABYR, FLNA, ADGRB3, HM13, GPM6B, PECR, NECTIN1, YIPF4, CPSF6, PDCD7, CACNA1D, PLPP5, ZNF587B, CSAD, FLNB, NAA38, GLI1, ADCY6, BICRAL, TMEM63B, EIF4E3, NRF1, CCNYL1, METTL6, ITGA10, ZNF347, RBSN, CLMN, EIF2AK2, EIF4G3, ALG13, SRC, IGFBP7, MYL6, GRIA3, PCF11, TAF1, GRIA2, GRIK1, PPM1E, MARCKSL1, GLS, KCNMA1, BLCAP, MRPS22, FASTK, C19orf47, UNC80, PTGES3, CADPS, PDIK1L, RPP14, ANXA9, PPP3CB, GRIA4, SDHAF4, PLTP, HTR2C, COPS2, SON, CNNM1, GABRA3, CTIF, COQ4, BCL2L2-PABPN1, GRM4, EPB41L1, TMEM35A, LEMD2, BCR, CELF4, ADD1, GRIK2, TIMM10B, MFN1, ACTL6A

Column: 42003_2021_2238_MOESM4_ESM.xlsx-Supplementary_Data_3e-Human_Gene
Caption: Two male and two female adult pigs (Bama mini pig, **1**)  Supplementary Data
Genes (180): UNC80, PPME1, RPP14, MCU, ZNF551, PLD3, C19orf47, SCAPER, WDR33, FBXO16, PDCD7, GPR135, XKR6, BICD1, WSCD2, SIK3, USP34, CELF4, EIF4E3, MRPS22, FIP1L1, HYCC2, NRCAM, DCDC2B, ADARB1, SOS1, BLCAP, FOXP1, PITPNC1, SPOCK1, UBE3A, RBSN, NLK, EPHB1, ARMC8, BICRAL, SMIM19, SGSM1, SON, NLGN1, CADPS, OGT, PDIK1L, YIPF4, RORA, USP9X, GRIK2, PLCB4, ALS2, RUFY2, SORBS1, PECR, RBFOX1, PPP3CB, DENND4A, VPS36, BCL2L2-PABPN1, GRM4, SOBP, R3HDM2, CDH22, DLG2, FAM168A, FRRS1L, GPATCH8, ADGRB3, PRRC2C, RABGAP1L, ALG13, ITGA10, CERS6, GRIK1, GAPVD1, SLC8A2, IP6K2, DTWD2, NUCKS1, CDC42BPA, IGFBP7, DTNA, NRG2, MAPK1IP1L, DYNC1I1, GRIA4, C11orf58, KIF1B, HNRNPC, CSAD, MFN1, AK2, TSTD3P, ABCG4, SLC23A2, TRPM7, GARRE1, EPB41L1, CTIF, KCNMA1, ATM, PSPC1, CCAR1, GPM6B, MAPK4, BCR, ZBTB20, SYNRG, FASTK, SYNE1, LEMD2, DDX6, ATXN2, ZNF587B, HM13, RICTOR, NT5C2, SRRM4, PLPP5, DIP2B, TTC7B, ARID4B, ACAP2, EIF2AK2, CCNYL1, NKIRAS1, ANKH, GLS, ANK3, PDZD8, ADD1, PCF11, LRRFIP2, RAP1B, FOXO3, GPM6A, ZFAND3, ZRANB1, TAPBP, BBIP1, ADCY9, CNNM1, FLNB, GRIA3, UBE2K, PCDH9, PPARGC1B, RC3H1, NAA38, FNBP1, GRIA2, RAPH1, SRGAP2, DLGAP1, RALYL, NRF1, MED13L, COQ4, NSRP1, GABRA3, IP6K1, CPSF6, MARCKSL1, TAF1, OSBP2, KLHDC1, MTCL2, CACNA1D, KANSL2, PPM1E, NECTIN1, TMEM63B, CACNA1A, ATP9A, METTL6, KAZN, ADCY6, CLSTN1, EIF4G3, LRSAM1, ZNF706, HACD1

Column: 42003_2021_2238_MOESM4_ESM.xlsx-Supplementary_Data_3f-Human_Gene
Caption: Two male and two female adult pigs (Bama mini pig, **1**)  Supplementary Data
Genes (65): TAF1, SRGAP2, CDH22, GPM6B, ADARB1, GRM4, FMNL2, C19orf47, PECR, NLK, CABYR, DTNA, CCNYL1, CLMN, PTGES3, PLTP, GRIA2, IGFBP7, CPSF6, CADPS, EPB41L1, BLCAP, ZRANB1, MFN1, GRIA3, GK5, COQ4, ZNF587B, FLNA, BICRAL, GRIA4, MRPS22, HM13, GRIK1, CACNA1D, EIF4E3, PPP3CB, PCF11, ADD1, PDIK1L, NECTIN1, BACE1, GABRA3, RBSN, FLNB, KCNMA1, BCL2L2-PABPN1, NRF1, METTL6, SON, GRIK2, SDHAF4, GLS, LEMD2, MARCKSL1, ITGA10, TMEM63B, FASTK, RPP14, TBC1D12, EIF2AK2, DTWD2, EIF4G3, ANXA9, PDCD7
